Source: Rummagene, which extracts columns of genes from supplementary tables. Genes are given as human symbols even where the study used another organism, and not in the table's order.

Genes (14): TCEAL1, SOD2, DCN, MMP3, TERT, TNC, TAT, SOX9, ALB, SOD3, BGLAP, SCX, LPL, SOD1
Column: main.nxml-Table_1-Gene

Paper: PMC11488484
